Paper: PMC9327292
Gene lists read by software from the paper's tables and supplementary files (Rummagene). Names were converted to human gene symbols, whatever the organism studied; row order is not kept.

Column: 13287_2022_Article_3037.nxml--Antibodies
Caption: Total cell or tissue extracts were lysed with RIPA peptide lysis buffer containing **1**  Antibodies used in western blotTXNIPNLRP3Cleaved-caspase-1GSDMDIL-18IL-1βCD63CD81CD9GAPDHAnti-mouse IgG (HRP)Anti-rabbit IgG (HRP)
Genes (8): CD81, CD9, CD63, GAPDH, NLRP3, IL18, TXNIP, GSDMD
